Source: Rummagene, which extracts columns of genes from supplementary tables. Genes are given as human symbols even where the study used another organism, and not in the table's order.

Genes (253): CXCL10 OSBPL1A PODXL CTSO ACSL4 POU6F1 CD55 C5AR1 NFKBIA RGL1 ARHGEF18 SYTL3 AVIL NME7 IL15 ENAH RAB37 LTBP4 PSTPIP1 STING1 MYLK3 HMGCS1 CELF4 H1-2 CD53 N4BP2L1 SNX29 PIM3 ERO1A EGR3 SLFN5 TRIB3 PPP1R16B PILRA TRIM2 ABCB10 ALOX12 NIBAN2 LCP2 RNF150 ANKRD23 JUN CCL3 VGF PIM1 TNFRSF14 DMPK COX6A2 NMNAT3 BCAR1 PODNL1 NRXN1 ST3GAL2 SERPINE1 SLC2A1 KLF1 MGAT5 PDZK1IP1 BHLHE40 TMEM184A IFIT1 GGT5 ARVCF RHOQ RAI14 STON2 ANXA5 CEBPB CLEC5A RELB TCP11L2 LTA GSTT1 BCL2L1 PARVB PIK3C2G DDX43 MYCN SLC2A3 NRIP1 DNAJC6 HSPA5 NQO1 GLIPR2 MED12L SPARC COQ8A KLHL24 TIGIT ITGB7 ASAP1 YPEL2 OLFM3 RHOF C3 H2AZ2 SLC11A1 NR4A2 SLC7A11 EGFL6 PROX2 TRAF1 METTL27 GP5 BRWD1 TMEM260 PLAUR LDHC PLEKHF1 FAT2 TSPO JUP TPRA1 STOM PIM2 ARID5B LBH MAFF ZBTB16 SELE PGLYRP1 ID2 NCF1 NAB2 KY CAPN3 BNIP3 H1-3 ESPNL RHOC KDM6B RHOJ VAMP5 TUBB6 RAMP1 ID1 CD69 ST3GAL1 TREML1 SCIN MTAP ACHE CISH MAP1B SMIM5 DUSP5 PVR C5AR2 FAM3C ICAM4 DDIT3 CASTOR1 TRIB1 MUC6 HID1 NLRP10 PADI2 TMEM131L TMEM140 ALAD SOCS1 MTURN LRP12 VIPR2 SNX2 INAFM1 SCAMP5 SLC2A6 GPR141 RIPOR1 YPEL3 RARA FCGR1A TMEM191C ITGA2 CPT1A ANXA1 TSPAN13 PGLYRP2 TNF SGSH F2RL2 FN3K ARID5A LAT TRIM58 TNFSF14 ADM2 LFNG TPM4 NFIL3 GAS7 TNFSF4 SLC45A4 HEMGN ADAM8 FAM178B FLACC1 MFSD2B MTMR9 NUPR1 RHAG FRAT1 HEMK1 PYROXD2 ICA1L PSD PDCD4 TNFRSF9 SPP1 IL4R ITGAM P4HA1 FGF23 PRG2 KCNG2 FURIN S100A4 TMEM175 COL5A1 ASB11 IL34 IKZF4 PER3 C3AR1 C1QTNF1 CIRBP HSCB PRMT8 ART4 XYLT1 GRAP2 RGS12 SOCS3 TRPV2 HMOX1 TSPOAP1 COL4A2 SLC30A2 NEDD9 IL2RA PHLDA1 METRNL CYTIP ALDH3A1 TM4SF19 MUC20 AFMID SNX24 MC5R IER3 ADGRG5 IFT57
Column: JCMM-24-2145-s019.xlsx-FLT3-ITD_Mid_v_DMSO-id
Caption: only six genes was found to be significant in response to midostaurin treatment (Table **S2**)  Click here for additional data file

Genes (518): IFI44 YPEL3 JUND FKBP1B SMIM24 IRAK3 PYCR1 PRAM1 ARID5A WDR19 EXTL1 RAB37 METTL27 MTURN FBXL20 IL2RB NLRC4 MCF2L NRXN1 NEK6 TNFSF14 RGL1 EPM2A CHRNB1 ABHD4 LSP1 FHIT ENAH ARNT2 FRAT1 CCDC28A AOAH ANGPTL8 LRRC14B SLC51A SLC45A4 MAP7 TMOD4 IL6 CAPN3 GDPD5 SPI1 BTG2 CCDC38 CCNE1 ARHGAP31 AFF3 NFE2 PDCD4 IGFLR1 PIK3C2G NUPR1 TMC8 TARM1 TSPAN8 SLC15A3 SH3PXD2A LRRIQ3 FHIP1A INHBE PIK3IP1 NR4A2 JCAD SPRN MIA2 ZCWPW1 GSTA4 ACSS2 ANO7 GGT5 CRELD2 ABCA2 NARS1 SLA FARP1 LDLRAD4 ZFR2 IL2RA RARA PGLYRP1 SPNS2 TRPM6 ARFGEF3 MTHFD2 EVI2A RGS1 MTCL2 GP5 PINK1 MUC20 MSMO1 DEGS1 GBP5 CCDC17 CYSTM1 IL15 ICA1L HIF3A SOX6 TSC22D1 RGS9BP AKAP6 HEMK1 TARS1 CDR2 RASA4 PRKCQ DNAJB5 ALDH2 H2AZ2 PDZK1IP1 CDNF GRAMD1C NOD2 LTBP4 ZKSCAN7 ARSG METRNL RTP4 CXCR2 CFP GLIPR2 PER3 IKZF4 TIAM2 RGCC APBB2 FRMD6 RNF150 XBP1 MAMDC2 CHST15 PDCD1 GP1BA QPRT FMO5 WNT10B MXD4 HGFAC PLAC8 PLEKHN1 LRRC56 SLC6A9 SNRPA1 ENO1 LRRC36 PNRC1 HRH2 ABTB1 GRIA3 C5AR2 CLDN19 ADM2 HBP1 KLF10 STAG3 KAZALD1 PODXL CARS1 TLR6 ARHGEF4 LDHA PHGDH COQ8A SDF2L1 OSBPL1A PRF1 TNFSF9 TLE2 ST6GAL1 CABYR FLYWCH2 RYK TIGAR CISH PLXDC1 IFI27 GANC ATOSB LRP12 STKLD1 LETM2 THSD4 TFR2 GBP3 TRIM58 CHD7 CCNG2 CEACAM16 CCDC62 FOSB VAMP5 CACNA2D2 TRPM2 GLDC TRIM47 IFT57 ZKSCAN4 SFN TIMP1 RAD9B LFNG STOM STK40 NRGN KANSL1L COL17A1 CACNA1B TRIO ZBTB16 LMNTD2 SLC25A33 TNF YPEL1 PIM3 ARID5B MROH7 DDC SERPINE1 IFITM3 ITGA6 ABCA13 GRHPR PDIA4 TRAF1 BHLHE40 RAP1GAP NQO1 PPA1 ANXA9 RAMP1 EEIG1 TAS1R3 EMP1 FCGR2B TRIB3 XYLT1 LTA BCAS3 RAB30 UGGT2 CDKL4 FUT7 AMT ITGA4 PKD2L1 NOS1 TRIM2 RELB CLCN5 AGPAT3 ACAD10 ZBED5 PGAM1 FN3K TUBB6 LY6S SLC30A4 C8G ASNS TNFSF11 FCGR1A RHOQ BBC3 ACOT11 GPT2 MGST3 ITLN1 AQP9 BTNL9 LYST DGKG MSH5 SCIN HAVCR2 SPTBN2 HSPA5 KCNK5 IFI44L HYOU1 MAML3 NYNRIN NECAB3 LMNA PLPPR2 PCMTD2 PIM2 C3 SELE AFAP1L1 IFIT3 SLC36A2 NOL4L ST3GAL1 ZC3H6 BARHL1 RHAG COL20A1 MPND PLGRKT ITGAE RRM2 CREBL2 TMEM191C TXK ERO1A ACTG2 PTPN14 GAB3 CTSS CYCS TFCP2L1 TBC1D10C BNIP3 LIF CPA3 PLEK ABCG1 MYLIP COL5A1 GP9 MGST2 NFIL3 CFAP54 DAPP1 IL21R CREB5 ADGRE1 IL4R ZC3H12D LRRC51 TGM1 TMEM131L MATK ID1 CLTRN CD200R1 TAS1R1 CXCL10 NOXO1 F2RL2 PDZD2 CREB3L1 HACD4 TGFBR3L CD180 TPM4 BCL2L1 FGF23 RIGI XKRX MFSD2B TESMIN HID1 GBP2 ITGAX FBLIM1 PTGES3L F8 ABCA1 GDPD1 CCPG1 PLP1 ACTN3 IL18RAP EIF2S2 USP18 LBH PIK3CD TMEM132C WFIKKN1 PSAT1 HSCB ADGRG1 FURIN PLEKHH2 IRF7 VIPR2 SLC22A3 RIPOR3 PPFIA3 RSAD2 P2RY1 TIGIT SPP1 JAG2 BCAR1 HMOX1 VSIG10 CEMIP SFXN3 XDH CHRNB2 PI16 CD53 ASB11 ITGB3 TNFAIP2 MILR1 IFITM1 ANO3 OAS3 DHRS3 MANF N4BP2L1 PBX4 YPEL2 PRICKLE1 KY SPTA1 GARIN5A BCL2L11 PLD4 CFAP126 STING1 LAX1 SNX29 RUFY4 MX1 FAM227A OAS2 ZFPM1 NME7 CCR4 PRG2 TMEM220 ACRBP LMTK3 UACA KLF3 GPR160 IGSF6 MUC6 CTSC ROPN1L FAM43A RAI14 ZBP1 KIF17 EPS8L2 ADAM8 SOCS1 TNFAIP1 GADD45A FDPS TNFRSF9 GNB4 FAM120C FBN1 IQGAP2 GBP4 CDH17 COLQ SH2D3C BTN1A1 POU2F2 DNMT3L C3AR1 SLC7A5 PDE8B ADORA3 CREBRF LRRN4 ITGA2B AGRN DUSP16 SLC27A1 KIF5A ERN2 VDR KLF11 JUP AAMDC ABLIM1 MST1R OTOS ACCS MYCT1 SLFN5 RDH5 PYROXD2 HEMGN CCDC171 ALDH3A1 CCRL2 SARDH MC5R TNFRSF14 PIM1 VGF CD276 IFIT1 NCF1 TCP11L2 GRAP2 KLHL24 IZUMO4 CTSE HYAL3 SLC2A6 CALCOCO1 RNF167 EEF2K ERN1 DDX25 FFAR2 TM7SF2 MX2 USP11 ARHGEF18 OASL IFRD1 ESPNL FBXW10 LDLR NIBAN2 H1-2 ISG15
Column: JCMM-24-2145-s019.xlsx-CBL-Trans_Mid_v_DMSO-id
Caption: only six genes was found to be significant in response to midostaurin treatment (Table **S2**)  Click here for additional data file

Genes (6): NLRP6 FOSL1 ITGAX EPHA8 ETV5 PDCD1
Column: JCMM-24-2145-s019.xlsx-WT_Mid_v_DMSO-id
Caption: only six genes was found to be significant in response to midostaurin treatment (Table **S2**)  Click here for additional data file

Paper: PMC7011134
